Paper: PMC9986671 (part 38 of 57)
Source: Rummagene, which extracts columns of genes from supplementary tables. Genes are given as human symbols even where the study used another organism, and not in the table's order.

Column: 41598_2023_30892_MOESM3_ESM.xlsx-GSE48350-Unnamed_237
Caption: infection (Fig. 1a and Supplementary 1). Pathway Analysis of upregulated genes showed AGE-RAGE and p5**3**  Supplementary Information 3
Genes (38): ACTR1A ADAR ANKHD1 ARHGEF1 ATP2A2 ATP5F1B CACNA1C CAND1 COX6B1 CPT1A CYTH2 DHX35 DNAAF10 DNAJB14 DNPH1 DPH3 DROSHA GALNT6 GRB2 HERC2 HUS1 IDI1 KBTBD2 MRPS17 MTFR1L NUP88 PAICS PCNP PEX13 RAD1 SCFD1 SLC35B4 SUGP2 TAF10 TBC1D32 UBE2I WDR31 ZHX2

Column: 41598_2023_30892_MOESM3_ESM.xlsx-GSE48350-Unnamed_238
Caption: infection (Fig. 1a and Supplementary 1). Pathway Analysis of upregulated genes showed AGE-RAGE and p5**3**  Supplementary Information 3
Genes (36): AFF4 AIMP1 APTX ARVCF ATP6V1G1 BNIP2 CCNL2 CSRNP1 EXOC3 FCER1G GNG5 GTPBP1 HERC1 HNRNPA2B1 MAD2L1 MGAT2 MMGT1 NEU1 PCIF1 PCSK2 PDS5B PLEKHB2 PPP3CB RCL1 RGL2 SDHC SURF6 TAF11 TDG TMEM256 TTC13 TTC27 VCP WDR59 ZMIZ1 ZNF706

Column: 41598_2023_30892_MOESM3_ESM.xlsx-GSE48350-Unnamed_239
Caption: infection (Fig. 1a and Supplementary 1). Pathway Analysis of upregulated genes showed AGE-RAGE and p5**3**  Supplementary Information 3
Genes (39): ACACA AIMP2 AKR1A1 ATG12 ATP6V1G2 AUNIP CABIN1 CARS1 CCDC148 CD84 CHCHD10 COX7B DENR DNAJB11 DNAJB12 EIF4A3 FBXO8 GAS6 HIVEP1 HLTF HOMER1 MBNL1 MGAT2 PCBP2 PCM1 PEX16 PITPNC1 POLE4 PSME3IP1 PTK2B PTPRT SDHD TCF3 TDG TRAM1 TRDMT1 TSLIG3A UBE2Q1 XK

Column: 41598_2023_30892_MOESM3_ESM.xlsx-GSE48350-Unnamed_240
Caption: infection (Fig. 1a and Supplementary 1). Pathway Analysis of upregulated genes showed AGE-RAGE and p5**3**  Supplementary Information 3
Genes (39): ACTR10 AFF1 AKAP10 ANO6 ARMC10 ATP6V0E1 BRMS1L CCNL1 CCT7 COX6B1 CSTF1 DAAM1 DCLRE1C DNAL4 DYM DYNC2I1 GART KLHL2 LTBP4 MAN1A2 MKNK2 MRPS11 MRPS15 NARF NEU1 NPTN PPIA PRKCB RB1 RRM1 RTF2 RTN4 SDHC SEC62 TIMM8B TMEM151B TRIP13 TXNDC15 USB1

Column: 41598_2023_30892_MOESM3_ESM.xlsx-GSE48350-Unnamed_241
Caption: infection (Fig. 1a and Supplementary 1). Pathway Analysis of upregulated genes showed AGE-RAGE and p5**3**  Supplementary Information 3
Genes (38): ADCY3 ARRDC1 ATXN7L3 CD9 CDK5R1 CISD3 COMMD1 DACT3 DHDDS FUT9 GDI2 GNAZ HIGD1A HNRNPU LASP1 MAP4 MRPS11 NARF NDUFAF7 PARD3 PEBP1 PHTF2 PLAA PPP3CC PSME3IP1 PTPRN RPP14 SETD5 SH3GL3 SPA17 STXBP5 SUOX SYT8 TTC1 TTC13 TTC33 WDR82 XRCC4

Column: 41598_2023_30892_MOESM3_ESM.xlsx-GSE48350-Unnamed_242
Caption: infection (Fig. 1a and Supplementary 1). Pathway Analysis of upregulated genes showed AGE-RAGE and p5**3**  Supplementary Information 3
Genes (37): AASDHPPT ACTB ANAPC13 BTG1 CNTLN DCAF8 EAF1 GRIK5 HMBS ICE2 MAN1A2 MRE11 MRPS12 NDUFAF4 NDUFB11 NFKBIL1 NUP188 OTUD5 OTUD7B PLCXD2 PPIH RAC1 RBM15 RBM25 SEC63 SPTY2D1 SYNRG TBC1D22A TIMM8B TMEM234 TMEM259 TSLIG3B TTC19 TTF1 WARS2 ZHX1 ZRANB3

Column: 41598_2023_30892_MOESM3_ESM.xlsx-GSE48350-Unnamed_243
Caption: infection (Fig. 1a and Supplementary 1). Pathway Analysis of upregulated genes showed AGE-RAGE and p5**3**  Supplementary Information 3
Genes (39): ACTG1 ASH2L ASTN2 ATP6V1C1 CCNB1 COX6A1 DDX49 DNAJB11 ENO1 ENTPD6 GNB2 HERC4 HIGD1A HSDL1 IMP3 KDM1A KTI12 LRPAP1 MAP3K3 MED13L METTL21A METTL3 MYO9B NARF NAT10 NDUFAF5 OXLD1 PPIG RB1CC1 RTBDN SDF2 SLC7A14 SREBF2 TAF6 TEF TIMM8A TSLIG1 TTC17 UBE2F

Column: 41598_2023_30892_MOESM3_ESM.xlsx-GSE48350-Unnamed_244
Caption: infection (Fig. 1a and Supplementary 1). Pathway Analysis of upregulated genes showed AGE-RAGE and p5**3**  Supplementary Information 3
Genes (38): APTX AUTS2 BBS4 BNIP3 BST2 CIRBP CTSA DCAF5 DDX55 DUS3L EEF1AKMT3 ERCC1 GFOD1 GRIK2 HERPUD1 INSR KRAS LAT2 MAPK8IP3 MTR NARS1 NDUFA11 NDUFAF2 NUCKS1 RBM14 SMG5 SPRYD3 TBC1D25 TIMM50 TRIM25 TSNARE1 TXN2 UBAC2 UBB UVSSA WARS2 WASL ZNF395

Column: 41598_2023_30892_MOESM3_ESM.xlsx-GSE48350-Unnamed_245
Caption: infection (Fig. 1a and Supplementary 1). Pathway Analysis of upregulated genes showed AGE-RAGE and p5**3**  Supplementary Information 3
Genes (39): ANLN ARID4B ATP6AP1 CACNA1G CAV1 CCND3 COX8A CSNK1D DCAF6 EEF1D EPC1 ERCC2 FAM174A GNB1 KIF9 MAN2A1 MBTPS2 MFSD12 NDFIP2 NDUFAF3 ORMDL1 PLAA POGK POLE3 PPID PPP1R27 PPP1R7 PPP3CA RBM18 SAMSN1 SH3RF1 SYNCRIP VMP1 WARS2 WDR44 XRCC3 YOD1 YWHAQ ZBTB9

Column: 41598_2023_30892_MOESM3_ESM.xlsx-GSE48350-Unnamed_246
Caption: infection (Fig. 1a and Supplementary 1). Pathway Analysis of upregulated genes showed AGE-RAGE and p5**3**  Supplementary Information 3
Genes (38): ACTR1B ATP6AP2 BLOC1S4 CAAP1 CAMTA1 CCS CDC34 CKB CREBRF CRY2 DHRS7B ERCC8 GEN1 HNF4A INHBB INPP4A MCEE MED13L MRPS28 NDFIP1 NUB1 PCF11 PEMT PPIG RAN RAP2B RBM14 RGS1 RPS27 SEC23IP SLIRP SPPL2A TBC1D19 THAP2 UBAP2L UBE2N UTP18 YIF1A

Column: 41598_2023_30892_MOESM3_ESM.xlsx-GSE48350-Unnamed_247
Caption: infection (Fig. 1a and Supplementary 1). Pathway Analysis of upregulated genes showed AGE-RAGE and p5**3**  Supplementary Information 3
Genes (37): AKAP11 ALCAM ANLN ATP6V1E1 CALM3 CCND3 CDKN2D CTTN DIMT1 ERCC2 ETV3 FAM171A1 FAM174A GNB1L GPD1L GRK6 ICMT INTS5 INTS7 KIF5B MRPS18C MRPS27 MTG2 NABP2 NCS1 NDUFAF7 NKIRAS1 OTULIN PER3 PPP1R3F RBM15 SOAT1 TBC1D23 TSG101 VGF VPS29 ZFHX4

Column: 41598_2023_30892_MOESM3_ESM.xlsx-GSE48350-Unnamed_248
Caption: infection (Fig. 1a and Supplementary 1). Pathway Analysis of upregulated genes showed AGE-RAGE and p5**3**  Supplementary Information 3
Genes (38): AGGF1 ALDH6A1 ATP6AP1 ATP6V1B2 CCNG1 CD2BP2 CDKN2C CHST11 CITED2 COX16 DHX29 ENC1 FAM3C GULP1 HELLS HOMER1 MAN1B1 MRPS22 NABP1 NDUFV3 OSTF1 PDE12 PPIH PPME1 RGL3 SDF2 SMC5 SPA17 TAX1BP1 TECPR2 THAP6 TSG101 TTC38 UBE2F UIMC1 VPS29 ZMIZ1 ZNF175

Column: 41598_2023_30892_MOESM3_ESM.xlsx-GSE48350-Unnamed_249
Caption: infection (Fig. 1a and Supplementary 1). Pathway Analysis of upregulated genes showed AGE-RAGE and p5**3**  Supplementary Information 3
Genes (39): AGPAT5 ARHGEF3 ARID2 COX15 COX8A CREB1 DCAKD DIABLO FASTKD3 FEN1 GPD1L HNRNPR KLHL18 KLHL42 MAN1B1 MRPS23 NDUFAF1 NDUFAF5 NFATC3 OTUD5 PLCG2 PPFIA1 QSOX2 RAC1 RAD1 RCL1 SMC3 STMN1 SUGP2 TCF3 TES THAP7 TMPO TPK1 UBE2I ULK2 WDR36 YARS1 ZNF839

Column: 41598_2023_30892_MOESM3_ESM.xlsx-GSE48350-Unnamed_250
Caption: infection (Fig. 1a and Supplementary 1). Pathway Analysis of upregulated genes showed AGE-RAGE and p5**3**  Supplementary Information 3
Genes (38): ANP32B AP2A1 APPBP2 ARIH1 CAP1 CARS1 CBX6 CEP95 COX20 DCAF7 DELE1 DHRS11 DIABLO EXOC8 FAM32A FAM3C FBXL2 GALT GRIPAP1 IL10RA IRF2BP2 MRPS17 OTUD3 PDHA1 PREB RAP1GDS1 RCN2 RRAGC SRP19 SRRM2 ST3GAL5 SYP TMOD1 TSG101 TYROBP UBA6 WDR89 ZW10

Column: 41598_2023_30892_MOESM3_ESM.xlsx-GSE48350-Unnamed_251
Caption: infection (Fig. 1a and Supplementary 1). Pathway Analysis of upregulated genes showed AGE-RAGE and p5**3**  Supplementary Information 3
Genes (37): AMOTL1 ARHGEF2 ASH1L CAND1 CBX5 COX18 CRY2 CYTH3 DDX1 DOK3 EPS8 GLRX5 GRIPAP1 GRWD1 L3MBTL2 MRPS16 MRPS28 NARF NHLRC3 OTUD5 PDIA3 PHC3 PPFIA3 PPP1R11 PSMD14 RCOR3 RERE RRP1 SLC32A1 TANGO6 TIMM44 VDAC3 WDR18 WDR83 ZCCHC14 ZHX1 ZNF148

Column: 41598_2023_30892_MOESM3_ESM.xlsx-GSE48350-Unnamed_252
Caption: infection (Fig. 1a and Supplementary 1). Pathway Analysis of upregulated genes showed AGE-RAGE and p5**3**  Supplementary Information 3
Genes (37): AP4B1 ARL15 ATP1B3 BABAM1 CCDC124 DNAAF2 ELK4 ELP2 EPB41 GFM2 GNB1L HMGCL HNRNPU HNRNPUL1 HTRA2 IL4R KHSRP MCAT MRTFA MSANTD4 MTF2 MYC NAPA PBRM1 PHTF2 PSMD13 RERE RGL2 RHBDD2 RREB1 SREBF1 SREBF2 SRP19 SYP TDG ULK1 VDAC3

Column: 41598_2023_30892_MOESM3_ESM.xlsx-GSE48350-Unnamed_253
Caption: infection (Fig. 1a and Supplementary 1). Pathway Analysis of upregulated genes showed AGE-RAGE and p5**3**  Supplementary Information 3
Genes (37): AP1S1 APRT AURKAIP1 DDX11 DDX50 EAPP FLYWCH1 GYS1 HIPK2 HNRNPK KLHL12 KLHL24 METTL1 MRPS27 NARF NASP NAT10 PABIR1 PBRM1 PIK3R4 PPFIA3 PTPRS RAB40C RCOR1 RTP1 SELPLG SLC30A1 SMC3 SMC4 SORCS3 SRA1 ST3GAL2 TIMM50 TMX1 TNFAIP3 TRA2B WRNIP1

Column: 41598_2023_30892_MOESM3_ESM.xlsx-GSE48350-Unnamed_254
Caption: infection (Fig. 1a and Supplementary 1). Pathway Analysis of upregulated genes showed AGE-RAGE and p5**3**  Supplementary Information 3
Genes (39): ATG9A ATP1B1 CCDC124 COQ7 COX16 DUS2 DYNC1LI2 ETV5 EZR GGNBP2 HERPUD1 HNRNPD IMMP2L IMP4 LUC7L MBNL1 MRPS27 NGLY1 PLD3 PLEC POLD2 PRDM4 PRPF19 PRPF40A RNASEH1 RPF2 RRP9 SLC43A3 SUGP2 SYN2 TDG TNFAIP1 TUG1 UBE2S VMA21 WDR27 WDR59 WDR89 ZBTB5

Column: 41598_2023_30892_MOESM3_ESM.xlsx-GSE48350-Unnamed_255
Caption: infection (Fig. 1a and Supplementary 1). Pathway Analysis of upregulated genes showed AGE-RAGE and p5**3**  Supplementary Information 3
Genes (38): ACTR1A ACTR3B AGPAT1 ANO6 ARFGEF2 BNIP1 DDX17 EXOSC7 GRK6 HNRNPUL1 IGF2R LAMC1 LMTK2 MMS19 MRPS15 MRPS23 MRPS5 NKIRAS1 PABIR1 PCYOX1L PDIA6 PITPNC1 PJA2 PSEN1 RAB22A RMDN3 RNF126 STX1A SUPT6H SYNCRIP TACO1 THAP4 TMEM242 UBE2T UFC1 USO1 WDR74 ZBTB1

Column: 41598_2023_30892_MOESM3_ESM.xlsx-GSE48350-Unnamed_256
Caption: infection (Fig. 1a and Supplementary 1). Pathway Analysis of upregulated genes showed AGE-RAGE and p5**3**  Supplementary Information 3
Genes (37): ADD1 AFF3 APRT ATF7IP AZIN1 CARHSP1 CCNB1 COX10 CREB3 CYRIB ECPAS FAM32A GSPT1 HUS1 LASP1 MAD2L1BP NABP2 NME1-NME2 NUDCD3 PIK3R2 PRPF40A QTGAL RELL1 RRP9 RSBN1 RXRA SEC61G SETD5 SPTY2D1 TFG TIMM8A TMEM185B TOR1AIP1 TSPYL2 UBE3B WBP11 ZMYM2

Column: 41598_2023_30892_MOESM3_ESM.xlsx-GSE48350-Unnamed_257
Caption: infection (Fig. 1a and Supplementary 1). Pathway Analysis of upregulated genes showed AGE-RAGE and p5**3**  Supplementary Information 3
Genes (39): ARMC8 BTG1 CFDP1 COA8 COX6B1 DCUN1D5 DMAC1 EEF1AKMT3 FAHD1 FAM193B IFT27 IMMP2L KHK LCLAT1 MRPS11 NFATC2 NHLRC2 PABIR2 PITPNM2 PNMA1 PPIH RCL1 RNASEH1 RND3 RTN4 SDF2 SFPQ SNTA1 TFB2M TGOLN2 TIMM8A TMEM131 UBE2I UCHL3 VCPIP1 WSB2 ZBTB2 ZMYM3 ZSCAN30

Column: 41598_2023_30892_MOESM3_ESM.xlsx-GSE48350-Unnamed_258
Caption: infection (Fig. 1a and Supplementary 1). Pathway Analysis of upregulated genes showed AGE-RAGE and p5**3**  Supplementary Information 3
Genes (38): AHI1 ARV1 ATP5F1B BBS4 BTD CITED4 COMMD6 COX11 CRELD2 DENND1A EEF1E1 GANC HERPUD1 KIF3B MAP1S MKKS MYCBP2 NDUFC2-KCTD14 NFATC1 ORMDL3 OXLD1 PDHA1 PDLIM5 PITPNC1 PLA2G15 PPID PPP1R2 RNASEH1 SYN1 TCF3 TFG TGOLN2 TMX2 TTC13 TTF1 U2SURP ZMYM5 ZNF397

Column: 41598_2023_30892_MOESM3_ESM.xlsx-GSE48350-Unnamed_259
Caption: infection (Fig. 1a and Supplementary 1). Pathway Analysis of upregulated genes showed AGE-RAGE and p5**3**  Supplementary Information 3
Genes (38): AP1S1 ARMC1 ARPC1B ATP6V1A BRCA1 CCT7 CYLD DDX11 DNAAF10 DNAL4 EBI3 FAHD1 GABPA IFT46 IPO7 KIF1B KIZ LLPH MAN1A2 MICOS10 NANP NAPB NASP NDUFV1 NUDCD1 NUP155 PPIA PRPF4 SREBF2 STRIP1 SYN1 TBC1D13 TGIF2 TOGARAM1 TTC14 TXN2 ZNF395 ZW10

Column: 41598_2023_30892_MOESM3_ESM.xlsx-GSE48350-Unnamed_260
Caption: infection (Fig. 1a and Supplementary 1). Pathway Analysis of upregulated genes showed AGE-RAGE and p5**3**  Supplementary Information 3
Genes (39): APRT ATP5F1D COQ10B COX10 DENND1A DGUOK DYNC1LI2 ETV3 FAHD1 FAM20B GNAZ HMCES HNRNPLL IDI1 IVNS1ABP LLPH MAP3K2 MRPS33 MRPS35 NARS1 NCOA2 NUDCD3 RELCH RERE REV3L RSPRY1 RUMY1 SCN8A SEH1L SLC7A11 TEF TIMM44 TLN1 UBE2N UBN2 VPS35 WARS2 WDR81 ZNF385B

Column: 41598_2023_30892_MOESM3_ESM.xlsx-GSE48350-Unnamed_261
Caption: infection (Fig. 1a and Supplementary 1). Pathway Analysis of upregulated genes showed AGE-RAGE and p5**3**  Supplementary Information 3
Genes (36): ATP6V0C CAP1 COX10 CTBP1 DAAM1 DDX11 DHX36 DHX37 DUS2 ETV4 FITM2 GYPC IFT57 IL13RA1 KGD4 MYL12A NCOR2 NDUFB11 NPM3 OTUB2 PAIP2 PCM1 PHTF2 POLE4 QSOX2 RTL8C SYNCRIP TAF13 TAF4B TAF8 TJAP1 TUT7 VCP VPS35 YARS1 ZNF81

Column: 41598_2023_30892_MOESM3_ESM.xlsx-GSE48350-Unnamed_262
Caption: infection (Fig. 1a and Supplementary 1). Pathway Analysis of upregulated genes showed AGE-RAGE and p5**3**  Supplementary Information 3
Genes (36): AKAP10 ARHGEF26 BRWD1 CRIP2 DDX10 DNAAF3 ETV5 GEN1 GMCL1 HIF1A LYNX1 MANBAL MAP2K1 MRPS27 MRPS30 MVK NUP155 OTUD3 PAIP1 PCBP2 RAP2A RBM33 RTN4 SEC23IP SNX5 STK40 TAF10 TEF TEP1 TTC23 UBE2F UTP14A VTA1 WDR37 WDR82 ZBTB1

Column: 41598_2023_30892_MOESM3_ESM.xlsx-GSE48350-Unnamed_263
Caption: infection (Fig. 1a and Supplementary 1). Pathway Analysis of upregulated genes showed AGE-RAGE and p5**3**  Supplementary Information 3
Genes (38): AKAP11 ANKHD1 ARMC9 BTF3L4 CCT2 CD44 CDKN2D COX5A DDX24 EXOC6 EXOSC5 GART GFI1B GP1BA GPATCH3 GRK6 GTPBP8 HLTF HMBS HP1BP3 KIF9 MAP2K2 MRTFB MYL12B NLK NUP155 OXLD1 PCF11 PPP3R1 PRMT1 RNF103-CHMP3 RPL36A-HNRNPH2 SSH2 TCF7 UBE2W VPS25 ZIC5 ZRANB3

Column: 41598_2023_30892_MOESM3_ESM.xlsx-GSE48350-Unnamed_264
Caption: infection (Fig. 1a and Supplementary 1). Pathway Analysis of upregulated genes showed AGE-RAGE and p5**3**  Supplementary Information 3
Genes (38): ARMC7 ASAH1 CAB39 CABIN1 CACNA1H CAMTA1 CLK1 CNOT10 DNAJB12 ENC1 ERI3 FXR2 GAN GATC GSK3B HDGF NAV1 PBRM1 PCNP PLD1 PLEC POLE3 PRDX5 PRKDC PRPF40A RRBP1 RXRA SETDB2 SMC3 SOD1 SSH3 TFB2M UIMC1 USP5 WDR20 WDR74 ZNF397 ZNF706

Column: 41598_2023_30892_MOESM3_ESM.xlsx-GSE48350-Unnamed_265
Caption: infection (Fig. 1a and Supplementary 1). Pathway Analysis of upregulated genes showed AGE-RAGE and p5**3**  Supplementary Information 3
Genes (38): ACADSB AGPAT1 AGPAT5 AHI1 ANKHD1 ARMC8 ATOSA AUNIP DACT3 DNAI4 DNAJB14 DNAJC27 DYRK2 ELP5 ERCC8 GLS HIVEP1 INAFM1 LDHA MANBAL MGAT3 MLX MRPS27 NASP NAV2 NBAS NEU1 NME1 NME1-NME2 PCBP2 PNMA1 SEH1L SKIC8 SLC20A1 SREBF2 TIPE1 UFC1 USP3

Column: 41598_2023_30892_MOESM3_ESM.xlsx-GSE48350-Unnamed_266
Caption: infection (Fig. 1a and Supplementary 1). Pathway Analysis of upregulated genes showed AGE-RAGE and p5**3**  Supplementary Information 3
Genes (38): AASDHPPT ADD1 CCT6A CTSH DDX3X DNAI4 ELOB ELP6 EPG5 FDFT1 GALK2 GLRX2 GTF3A ISOC2 KIN MAN2A2 MANBAL MTDH NASP NEU1 PEDS1-UBE2V1 PPP1R2 PPP2CA PRKDC RAD51B RAMP1 RNF115 RNF130 RNF4 SARAF SDHD STK3 TLCD1 TMEM234 TP53BP2 VMA22 VPS29 WDR77

Column: 41598_2023_30892_MOESM3_ESM.xlsx-GSE48350-Unnamed_267
Caption: infection (Fig. 1a and Supplementary 1). Pathway Analysis of upregulated genes showed AGE-RAGE and p5**3**  Supplementary Information 3
Genes (39): ANKMY2 ARHGEF2 ATAD2B BLOC1S6 CCNA2 CDK17 DAAM1 DDX41 FAM131A FOSB GABPA IMMP1L ISG20 IVNS1ABP LAPTM5 MAP3K1 MRPS25 N4BP2 NDUFAF5 NFX1 NOLC1 NPDC1 NUP93 PSME3IP1 QSOX2 RNASEH1 RNF2 RRP1 SCAP SCARB2 SDHB STMN1 SUN2 SYT5 THOC2 UBE2S UBN1 UVSSA YWHAE

Column: 41598_2023_30892_MOESM3_ESM.xlsx-GSE48350-Unnamed_268
Caption: infection (Fig. 1a and Supplementary 1). Pathway Analysis of upregulated genes showed AGE-RAGE and p5**3**  Supplementary Information 3
Genes (38): ACAD9 AHI1 ARMC1 ARPC5L ATP5MC1 ATP6AP1 BLOC1S2 CBX3 CCNA1 CDK20 CYTH2 DHDDS GAD1 GNG5 GRB2 HIF1A HOMER1 IFT56 LEMD3 MKRN1 MNT MRPS33 NDEL1 OTUD5 PARK7 PEX19 PRXL2A R3HDM4 RAB11FIP3 RAP2A SCN3A TAX1BP1 UBE2T VMA22 VPS28 YARS1 ZNF346 ZNF821

Column: 41598_2023_30892_MOESM3_ESM.xlsx-GSE48350-Unnamed_269
Caption: infection (Fig. 1a and Supplementary 1). Pathway Analysis of upregulated genes showed AGE-RAGE and p5**3**  Supplementary Information 3
Genes (39): ACAD9 AHCTF1 AKR1A1 ATP6V0A1 CABIN1 CBS CEP95 CUX1 DCAKD DDX49 DEDD DNAJC11 GAD2 GLG1 GPALPP1 GRIPAP1 HNRNPU KLHDC10 LYAR NDUFC2-KCTD14 PI4K2A RAB40B RAP2B SNX9 SPRYD4 STRAP TACO1 TAF5 TBC1D25 TYSND1 UBE2B UBE2N UBE2S UBR4 UVSSA VCAN VPS11 WDR13 WDR81

Column: 41598_2023_30892_MOESM3_ESM.xlsx-GSE48350-Unnamed_270
Caption: infection (Fig. 1a and Supplementary 1). Pathway Analysis of upregulated genes showed AGE-RAGE and p5**3**  Supplementary Information 3
Genes (38): AKR1A1 ANAPC13 B4GALNT4 BBS12 CAND1 CDKN2C COX7B CTSA DAAM1 DECR2 DOLK ELF2 FAM32A GNB2 GPATCH4 HMGB1 IPO7 IRF2BP2 JADE1 LPCAT3 MAML1 MKRN2 MRPS2 NUP88 PARP2 PLAA PNMA2 RELA SCAND1 SKA2 SMAD3 TMEM205 TTC1 UBE2C UBE2N UBR7 VPS35 YWHAQ

Column: 41598_2023_30892_MOESM3_ESM.xlsx-GSE48350-Unnamed_271
Caption: infection (Fig. 1a and Supplementary 1). Pathway Analysis of upregulated genes showed AGE-RAGE and p5**3**  Supplementary Information 3
Genes (37): ABRAXAS2 ATP6AP2 CANX CCDC137 DDX41 DENND6B EGR1 FASTKD2 HMBS HNRNPR HNRNPU IPO4 KAZALD1 LRPAP1 MGAT2 MRPS2 MRPS21 MYO9B N4BP1 NABP2 NR1D2 NUP155 NUP50 PCNP PRDX2 RAB40C RHAG SLC66A2 SLU7 ST3GAL3 TCF3 TDG TIMM17B TRAP1 UBE3B UBR5 YTHDF2

Column: 41598_2023_30892_MOESM3_ESM.xlsx-GSE48350-Unnamed_272
Caption: infection (Fig. 1a and Supplementary 1). Pathway Analysis of upregulated genes showed AGE-RAGE and p5**3**  Supplementary Information 3
Genes (38): ACOX3 ARL14EP ATP6V0A1 BLOC1S6 CCND3 COMMD4 CYB561 DACT3 DCAF8 DCPS DIP2B DLG4 EEF1E1 EPRS1 GSR MKNK2 MKS1 MRPS35 MRTFA ORMDL3 PABPN1 PHF14 PI4K2A PPP1CC PRPF40A SEH1L SLC52A2 SMURF2 SREBF2 SUV39H1 TMEM86A TTC27 UBA2 UBE2M WDFY2 XRCC6 YIF1A ZNF785

Column: 41598_2023_30892_MOESM3_ESM.xlsx-GSE48350-Unnamed_273
Caption: infection (Fig. 1a and Supplementary 1). Pathway Analysis of upregulated genes showed AGE-RAGE and p5**3**  Supplementary Information 3
Genes (38): ANKHD1 APRT BCKDHA BNIP2 CCT5 CDK13 CSF3R ETV4 GALK2 GDI2 GPALPP1 GSK3B HMCES INSR MPND MVK OSBPL8 PDE4A PDRG1 PDXDC1 PEX14 PIP4K2C PRKDC RERE RGS1 RIC8B RTF2 SGSM1 SLC66A1 SMC3 TBCD TFB2M TMEM205 TSNARE1 TUBB4B WDR55 WDR83 XRCC6

Column: 41598_2023_30892_MOESM3_ESM.xlsx-GSE48350-Unnamed_274
Caption: infection (Fig. 1a and Supplementary 1). Pathway Analysis of upregulated genes showed AGE-RAGE and p5**3**  Supplementary Information 3
Genes (39): ANAPC16 APRT ASAP1 ATP8A2 BUD31 CFL1 COA3 DERL1 DROSHA EAF1 ETV5 GGH GGT1 GLS HIPK1 INTS14 MKS1 MPV17 NFYA PAN2 PHF14 POLL PPID PRKCZ RAP2A RBM25 RRM1 RTF2 S100A10 SEC23IP SETD5 SETDB2 SPRYD4 STK40 UBE2M WDR89 YIF1A ZCCHC14 ZMYND19

Column: 41598_2023_30892_MOESM3_ESM.xlsx-GSE48350-Unnamed_275
Caption: infection (Fig. 1a and Supplementary 1). Pathway Analysis of upregulated genes showed AGE-RAGE and p5**3**  Supplementary Information 3
Genes (39): AGPAT3 ALDH4A1 AP4B1 ATP8A1 BLOC1S6 CANX CTBP1 CUEDC2 DCP2 DDX55 DUS2 EARS2 ELK4 EPOR FANCC GFI1B GNAI3 IFT56 IFT57 KLHDC8B LSM14B MAP2K1 NANP NFX1 ORMDL1 OXLD1 PHB2 PINX1 PTK2B RDX SBF2 SCAF4 SEC23IP SETD5 STAM TSG101 UBE2S WDR47 ZFR2

Column: 41598_2023_30892_MOESM3_ESM.xlsx-GSE48350-Unnamed_276
Caption: infection (Fig. 1a and Supplementary 1). Pathway Analysis of upregulated genes showed AGE-RAGE and p5**3**  Supplementary Information 3
Genes (38): ADAR BLOC1S3 BTG1 COQ7 COX16 COX5B CTU2 DDX51 DYRK3 EXT1 FANCB GALE GLS HIPK3 HNRNPH1 HOOK1 IL6R KCNS2 MAP2K2 MICU1 NIPSNAP2 NOL6 PARP14 PHTF2 PODXL2 RAB3D RBM14 RBM39 RER1 RIT1 RMDN3 RNF2 TARDBP TFG TTC1 VPS18 WDR47 ZNF391

Column: 41598_2023_30892_MOESM3_ESM.xlsx-GSE48350-Unnamed_277
Caption: infection (Fig. 1a and Supplementary 1). Pathway Analysis of upregulated genes showed AGE-RAGE and p5**3**  Supplementary Information 3
Genes (36): AKAP11 ANKMY2 CANX CDC14A CDC6 COPS3 COX15 CRY2 CYTH3 FKBPL GNB2 KLHL7 MASTL MKLN1 MOCS2 MRE11 MYC NAPA NAPG NR4A2 PARP14 PDGFRB PNKD POLA1 PRKCE PTK2 RBM25 REST RRP9 SGSM2 SMG5 TNFAIP1 VPS11 XPA YWHAB ZFAND6

Column: 41598_2023_30892_MOESM3_ESM.xlsx-GSE48350-Unnamed_278
Caption: infection (Fig. 1a and Supplementary 1). Pathway Analysis of upregulated genes showed AGE-RAGE and p5**3**  Supplementary Information 3
Genes (39): AGPAT5 AIMP2 AMN1 ANAPC11 ARMC9 ARVCF BCCIP BTG1 CKAP2 CNRIP1 CNTN1 COPS6 COX5A CWF19L1 DIABLO DNAAF10 EFNA1 ERCC1 EXT2 HNRNPA2B1 KDM5C KLHL8 LUC7L MYO15B MYO9B NUP88 OXCT1 PA2G4 TAX1BP1 TMEM222 TMEM229B TMOD3 TRIM8 UFC1 USE1 USP3 UTP18 ZFP36 ZMYM3

Column: 41598_2023_30892_MOESM3_ESM.xlsx-GSE48350-Unnamed_279
Caption: infection (Fig. 1a and Supplementary 1). Pathway Analysis of upregulated genes showed AGE-RAGE and p5**3**  Supplementary Information 3
Genes (38): ACADVL BLOC1S4 CALU CARM1 CCDC157 CCDC88A CCNA2 CEP95 CHM CLK1 COPS8 CSGALNACT2 CWC27 DSTYK ERCC2 EXOSC4 EXOSC5 HASPIN HNRNPL HTRA2 IFT52 LUC7L MNT NCOA7 NDUFAB1 OTUB2 PEX13 PHF14 PNPLA3 PPP2R5D REV1 SLCO2B1 ST3GAL3 STAG2 TMEM205 TMEM222 TNFAIP3 VKORC1L1

Column: 41598_2023_30892_MOESM3_ESM.xlsx-GSE48350-Unnamed_280
Caption: infection (Fig. 1a and Supplementary 1). Pathway Analysis of upregulated genes showed AGE-RAGE and p5**3**  Supplementary Information 3
Genes (38): ASB6 ASH2L CAB39 CCSER2 CEP95 CHD1L CHMP1A COQ4 CSF1 DACT3 ERCC2 FDFT1 FHOD3 GALNT10 GALT GPCPD1 HNRNPM HSPB1 KAZALD1 LDHA MNT NABP1 NFRKB PDLIM5 POLR1G PPP1R11 RAD1 SHOC2 STAG1 SUPT7L TBL1X TLCD1 TMEM223 TRIAP1 TUBB1 VCPIP1 ZNF367 ZNF770

Column: 41598_2023_30892_MOESM3_ESM.xlsx-GSE48350-Unnamed_281
Caption: infection (Fig. 1a and Supplementary 1). Pathway Analysis of upregulated genes showed AGE-RAGE and p5**3**  Supplementary Information 3
Genes (37): ACOT8 ADAR APTX ARHGAP31 CCDC28B CD86 EPS15 FAM216A GTPBP2 HNRNPR HNRNPUL1 ID3 IFT27 LAMC1 MCM7 METTL6 NDUFAF7 PABPC1 PLXNC1 POM121C PPP5C PTPRN RBM42 REV3L RNASEH1 RNF6 RTN4IP1 SENP2 SMG8 SPRYD4 STX18 THOC6 TLE5 TRDMT1 VGF VPS18 WDR59

Column: 41598_2023_30892_MOESM3_ESM.xlsx-GSE48350-Unnamed_282
Caption: infection (Fig. 1a and Supplementary 1). Pathway Analysis of upregulated genes showed AGE-RAGE and p5**3**  Supplementary Information 3
Genes (39): ANTKMT ATP6AP2 BLOC1S2 CARS1 CDKN1C CPQ CYCS DDX18 DLG1 EEF1E1 GALNT6 GRB2 HMGN2 HNRNPK JADE2 LLPH MORF4L1 MRPS12 MRPS31 MSANTD3 NARS1 PDPK1 PEX3 PPP1CC R3HDM1 REV1 RNF7 SMG5 SPRYD3 TMED2 TNFAIP1 TRMT13 TUBB2A UBE2G1 USE1 WDR77 YIF1A YIPF2 YWHAZ

Column: 41598_2023_30892_MOESM3_ESM.xlsx-GSE48350-Unnamed_283
Caption: infection (Fig. 1a and Supplementary 1). Pathway Analysis of upregulated genes showed AGE-RAGE and p5**3**  Supplementary Information 3
Genes (38): AGPAT1 ANP32B AP2A1 AP3D1 CCND2 COL27A1 COX10 CRIPT CYP46A1 DIAPH2 DNAAF2 EEF1D ETV3 EYA2 FKBP3 GANC GEMIN7 HEATR5A HMCES HNRNPF LNP1 MCM8 MRPS30 NAA50 NANS NARF PJA2 RBM45 RCOR1 SETD5 SMC3 TCF3 TCHP TTC31 UBL5 USE1 VMP1 WDR81

Column: 41598_2023_30892_MOESM3_ESM.xlsx-GSE48350-Unnamed_284
Caption: infection (Fig. 1a and Supplementary 1). Pathway Analysis of upregulated genes showed AGE-RAGE and p5**3**  Supplementary Information 3
Genes (38): ALS2 APPBP2 BAP1 BRCA1 CCK CHCHD7 CNOT10 CSRNP1 DDX11 DNAL4 ELK4 ETV3 FKBP5 GPBP1L1 GRIP1 HNRNPA2B1 HNRNPD MCEE MPC2 MRPS25 MRPS35 NAA38 NDFIP2 NLE1 NUP188 ORMDL1 PI4K2A PPOX PSMD11 RALGAPA2 TMEM222 TRAPPC6A VPS25 WDR47 YIF1A ZC3H8 ZNF174 ZNF385A

Column: 41598_2023_30892_MOESM3_ESM.xlsx-GSE48350-Unnamed_285
Caption: infection (Fig. 1a and Supplementary 1). Pathway Analysis of upregulated genes showed AGE-RAGE and p5**3**  Supplementary Information 3
Genes (39): ACOX3 ADD1 ALDH4A1 AP4B1 ASAH1 ATP2B1 BTG1 CCDC148 CCNG1 CD180 CD320 CFL1 COA7 EEF1D GSK3B HAGH HNRNPC ICMT IPPK LRPAP1 MAML1 MRPS33 N4BP2L2 OXLD1 PARP2 PEX16 POLG PPFIA3 PPIP5K1 RAD1 RARS1 REV1 RHNO1 TCF3 TGIF2 TRAM1 TTC1 UBE3C ZMIZ1

Column: 41598_2023_30892_MOESM3_ESM.xlsx-GSE48350-Unnamed_286
Caption: infection (Fig. 1a and Supplementary 1). Pathway Analysis of upregulated genes showed AGE-RAGE and p5**3**  Supplementary Information 3
Genes (37): ACVR2A AP2B1 C2CD5 CRY2 CSPP1 CSRNP1 CTBP1 DDX55 FARSA FKBP2 GPATCH4 IFT46 IGHMBP2 KIF15 KLF10 MANBAL MRPS7 MTG2 NBR1 OSER1 PAAF1 PHF20 PHTF2 PSMD13 RER1 SEC23IP SELENOI SINHCAF SLC30A5 SLC39A8 SRP19 TBC1D32 TPM1 UBXN2A USO1 WDR74 YIF1B

Column: 41598_2023_30892_MOESM3_ESM.xlsx-GSE48350-Unnamed_287
Caption: infection (Fig. 1a and Supplementary 1). Pathway Analysis of upregulated genes showed AGE-RAGE and p5**3**  Supplementary Information 3
Genes (39): ACOX3 ANAPC13 ASH2L ATP1B3 C2CD5 CCNYL1 CLCC1 COX20 CYTH2 DCTN5 DIABLO EDF1 FAM149B1 GPALPP1 HNRNPR HUS1 ICE2 IL6R METTL21A MIB1 MITF MKKS NUDCD3 PDRG1 PHC3 PHF20 PIP4P1 PRDX5 PRR7 RAB11A RELCH RTN4IP1 SH3KBP1 SPIDR TACO1 TMEM216 TMEM234 UBL7 WARS2

Column: 41598_2023_30892_MOESM3_ESM.xlsx-GSE48350-Unnamed_288
Caption: infection (Fig. 1a and Supplementary 1). Pathway Analysis of upregulated genes showed AGE-RAGE and p5**3**  Supplementary Information 3
Genes (38): ACOX3 ACTR1A AP1S1 ARFRP1 CAND1 CHM DDX10 DDX49 EXOSC7 FRMD4A GDI2 HMGN2 HMOX2 HNRNPM JAGN1 KCTD2 KIN LYST MKRN1 MPHOSPH8 MSANTD4 PHTF2 PPFIA2 RNF7 RPP30 SBK1 SCARB2 SEH1L SLC41A3 SLC44A1 SMC1A STOML2 TMEM203 TMUB2 UBR4 WDR36 YWHAZ ZFAND5

Column: 41598_2023_30892_MOESM3_ESM.xlsx-GSE48350-Unnamed_289
Caption: infection (Fig. 1a and Supplementary 1). Pathway Analysis of upregulated genes showed AGE-RAGE and p5**3**  Supplementary Information 3
Genes (39): ACKR3 AGPAT1 ANKRD13A CHD2 CSDE1 DENND10 DNAJC3 DPM1 ENO1 EXOSC5 GNPTG GSTA4 GTPBP2 IFT46 LOXL3 LUC7L MAP1LC3A NABP2 NARF NAT10 NDFIP2 OTUD5 PABPN1 PEX2 PEX7 RASGRP2 RBM25 RBM39 RNF138 RSL1D1 SLC30A5 SMG5 TACO1 THOC2 TM2D2 TPI1 UBR3 VPS26A WDR44

Column: 41598_2023_30892_MOESM3_ESM.xlsx-GSE48350-Unnamed_290
Caption: infection (Fig. 1a and Supplementary 1). Pathway Analysis of upregulated genes showed AGE-RAGE and p5**3**  Supplementary Information 3
Genes (39): ACTR1B AIFM1 CARTPT CITED2 CROT CUEDC2 DCAF4 DNAJC2 DPY19L4 DYNC2I1 ELF1 EXOC8 FAHD1 GALK2 GOLT1B GPD1L GSN GTPBP4 HIF1A HNRNPH3 HOMER3 ILF3 MAP7D1 MASTL MEA1 MNT NDFIP1 NEDD1 NUP188 PDXP RO60 RTN4 SFSWAP TLE4 TMEM205 TPR UBE3A UBL7 YARS2

Column: 41598_2023_30892_MOESM3_ESM.xlsx-GSE48350-Unnamed_291
Caption: infection (Fig. 1a and Supplementary 1). Pathway Analysis of upregulated genes showed AGE-RAGE and p5**3**  Supplementary Information 3
Genes (35): AFF4 ATG12 ATP1A1 CACNA1I CSNK1A1 DENND2C EXOC7 FAF1 ICE1 KBTBD2 LANCL2 LSS MAML2 MCL1 MTDH MTR OGDHL OXLD1 PGRMC2 PPIA PRDM2 RAB2A RNF6 RUNDC3A SEC23IP SELENOI SLU7 STIM1 TAF13 TDG TOLLIP TTC23 TXN2 ZNF280B ZNRD2

Column: 41598_2023_30892_MOESM3_ESM.xlsx-GSE48350-Unnamed_292
Caption: infection (Fig. 1a and Supplementary 1). Pathway Analysis of upregulated genes showed AGE-RAGE and p5**3**  Supplementary Information 3
Genes (39): ACTG1 ADARB2 ASH1L BRINP1 CCNG1 CHD2 CYTH2 DAP3 DCAF7 ENSA GAMT GATC GORASP2 HINT2 HMGCR KCMF1 KIF1B KLHL6 MAD2L1BP MCM4 MMS19 NOL9 NUCKS1 OLA1 OSBPL8 POLD2 POU3F2 PPP1R9B PPP3R1 RAB36 RNF4 RPS6KL1 SCAND1 SFPQ TAF11 TBC1D32 USE1 WDR77 ZFAND1

Column: 41598_2023_30892_MOESM3_ESM.xlsx-GSE48350-Unnamed_293
Caption: infection (Fig. 1a and Supplementary 1). Pathway Analysis of upregulated genes showed AGE-RAGE and p5**3**  Supplementary Information 3
Genes (37): AGGF1 ARIH1 CCT8 CHTOP CREB3L1 CYTH2 DHDDS DROSHA FCHSD2 GLS GRK5 HDAC3 HNRNPA2B1 HNRNPC HYCC2 IRF2BP2 KHSRP LDHA MAP2K4 NDUFB11 NDUFS4 NUP93 PDAP1 PPP2R5E PRKCI PURA STIM2 TBC1D30 TOB2 TTC27 TUBB4B UBE3B WASL WDR37 YWHAQ ZMYM5 ZNF367

Column: 41598_2023_30892_MOESM3_ESM.xlsx-GSE48350-Unnamed_294
Caption: infection (Fig. 1a and Supplementary 1). Pathway Analysis of upregulated genes showed AGE-RAGE and p5**3**  Supplementary Information 3
Genes (38): AKIRIN1 BLOC1S3 CAND1 CCT7 CEBPD COPZ1 CSNK1G3 CTNNA1 DDX18 DEAF1 DNAAF2 DOK5 FARSB GALE GNG3 HIPK3 HYCC2 KAT6A NDUFS2 PDS5A PHTF1 PTK2B QSOX2 RAB9A RAD1 RNF115 RPL36A-HNRNPH2 SDF2 SNAPC4 SNIP1 SUN2 TEAD2 THOP1 TOB1 UBE2Z WDR55 WDR81 YAE1

Column: 41598_2023_30892_MOESM3_ESM.xlsx-GSE48350-Unnamed_295
Caption: infection (Fig. 1a and Supplementary 1). Pathway Analysis of upregulated genes showed AGE-RAGE and p5**3**  Supplementary Information 3
Genes (38): ACOT7 ANAPC13 ARV1 CCT8 CHCHD6 CLUH COPZ1 COX6A1 DLAT EEF1A2 EXOSC2 FAHD1 FANCC FIBP GATM GRM1 IRF5 LMTK2 MAD2L1 MAP1S MESP1 MKKS MMGT1 MPG MTF1 NDEL1 NOTCH2 PDE4A RAB40B RBKS SPATA33 TMEM203 TOR1AIP1 TULP3 UBE2F USP7 VPS11 ZSCAN30

Column: 41598_2023_30892_MOESM3_ESM.xlsx-GSE48350-Unnamed_296
Caption: infection (Fig. 1a and Supplementary 1). Pathway Analysis of upregulated genes showed AGE-RAGE and p5**3**  Supplementary Information 3
Genes (36): ANKS6 ARHGEF12 CCDC134 CCT5 CDK10 COP1 COPS3 COX8A DCTN5 DNAJB12 DPP9 FECH H2AC6 HDLBP MAP2K1 MAP4K1 MOCS2 MTF1 MTF2 PABPN1 PAWR PDHB PNPO PRKCE RAB40C RTTN SCYL2 SDHC SEH1L SELENOW SRP19 TDG TMED7-TICAM2 TMEM222 XPO1 YARS2

Column: 41598_2023_30892_MOESM3_ESM.xlsx-GSE48350-Unnamed_297
Caption: infection (Fig. 1a and Supplementary 1). Pathway Analysis of upregulated genes showed AGE-RAGE and p5**3**  Supplementary Information 3
Genes (38): ABHD2 ARMC9 ATG10 BCL2A1 CBL CCT4 CDK13 CLGN COPS5 DGKE DNAJB14 DNAJB6 EXOC4 GEM GNA12 H2AC12 HMGA1 KIF1B MRPS28 NARS1 NDUFA13 NDUFV3 PBRM1 PHF23 POLG PRKDC QRICH1 RAF1 RALGAPA1 RBM15 ST3GAL5 SUOX TERF1 TMEM205 TMEM223 TRA2B VPS35 YIPF3

Column: 41598_2023_30892_MOESM3_ESM.xlsx-GSE48350-Unnamed_298
Caption: infection (Fig. 1a and Supplementary 1). Pathway Analysis of upregulated genes showed AGE-RAGE and p5**3**  Supplementary Information 3
Genes (36): ACOT8 AGPAT1 ANAPC10 ARPC1A ATP6AP1 CDK16 DHDDS DROSHA ERCC2 ERCC6L2 FAM168A GABRG3 H2AC15 NRBF2 PLIN3 POLD2 RAC1 RB1CC1 RBM6 REV1 RHOBTB3 RPL10A RTN2 SDHD SREBF1 SSH1 SYNJ1 TAF5 TRA2B TSNAX TXN2 USP3 VMA22 ZC3H15 ZNF747 ZNF81

Column: 41598_2023_30892_MOESM3_ESM.xlsx-GSE48350-Unnamed_299
Caption: infection (Fig. 1a and Supplementary 1). Pathway Analysis of upregulated genes showed AGE-RAGE and p5**3**  Supplementary Information 3
Genes (36): ACTG1 ANAPC11 ARHGEF12 BCL6 BPNT1 CHCHD5 DNAJB12 DNAJB9 DYRK1A ERCC8 GART GCLC GEM GLCE HNRNPUL1 HUS1 IPO4 ITPR1 KRI1 MARK2 MYBL1 NFYB PARP2 PDPK1 RNF4 RREB1 SETD5 SLC30A1 SPRYD4 SPTAN1 SYTL2 TAF3 TBC1D19 TMEM208 TRA2A ZHX2
